Paper: PMC9056263
Gene lists read by software from the paper's tables and supplementary files (Rummagene). Names were converted to human gene symbols, whatever the organism studied; row order is not kept.

Column: CMMM2022-5451277.nxml--Aisle
Caption: As shown in **Table 2**  Classification results of EEGC3C4F3F4F7F8FP1FP2
Genes (5): C4A, F8, F7, F3, C3
